Paper: PMC10206047 (part 1 of 6)
Gene lists read by software from the paper's tables and supplementary files (Rummagene). Names were converted to human gene symbols, whatever the organism studied; row order is not kept.

Column: Table7.XLSX-IR-DEGs-IRGs
Caption: Click here for additional data file
Genes (2096): A2M AAMP ABCA1 ABCC4 ABCD2 ABCG1 ABL1 ACAP1 ACE ACE2 ACHE ACKR1 ACKR2 ACKR3 ACKR4 ACO1 ACTA1 ACTG1 ACVR1B ACVR1C ACVR2A ACVR2B ACVRL1 ADA2 ADAM10 ADAM17 ADAR ADCY8 ADCYAP1R1 ADIPOQ ADIPOR1 ADIPOR2 ADM ADM2 ADRB1 ADRB2 ADRM1 AEN AGER AGRP AGT AGTR1 AGTR2 AHNAK AHR AHSG AICDA AIM2 AIMP1 AIP AIRE AKAP10 AKNA AKT1 AKT2 AKT3 ALB AMBN AMELX AMFR AMH AMHR2 ANGPT1 ANGPT4 ANGPTL1 ANGPTL2 ANGPTL3 ANGPTL4 ANGPTL5 ANGPTL6 ANGPTL7 ANKRD17 ANO6 ANOS1 ANPEP ANXA1 ANXA2 ANXA4 ANXA6 AP3B1 APCS APLN APLNR APOA1 APOBEC3A APOBEC3B APOBEC3C APOBEC3F APOBEC3G APOBEC3H APOD APOH APOM AQP3 AR ARAF AREG ARF6 ARG1 ARG2 ARHGAP15 ARL5B ARRB1 ARRB2 ARTN ASCC3 ATF2 ATF3 ATF4 ATF7 ATG12 ATG16L1 ATG5 ATG7 ATG9A ATM AVP AVPR1A AVPR1B AVPR2 AXL AZGP1 AZI2 AZU1 B2M BACH2 BAIAP2L1 BCAR1 BCL10 BCL11B BCL2 BCL2A1 BCL2L1 BCL3 BDKRB2 BDNF BECN1 BGN BID BIRC2 BIRC3 BIRC5 BLNK BMP1 BMP10 BMP15 BMP2 BMP3 BMP4 BMP5 BMP6 BMP7 BMP8A BMP8B BMPR1A BMPR1B BMPR2 BMX BNIP3 BNIP3L BPHL BPI BPIFA1 BPIFA2 BPIFA3 BPIFB1 BPIFB2 BPIFB3 BPIFB4 BPIFB6 BPIFC BRAF BRD8 BST2 BTC BTK BTLA BTN3A1 BTN3A2 BTN3A3 C1QA C1QBP C1QC C1R C1S C2 C3 C4A C4B C4BPA C4BPB C5 C5AR1 C5AR2 C6 C7 C8A C8B C8G C9 CACYBP CALCA CALCB CALCOCO2 CALCR CALCRL CALM1 CALR CAMK2A CAMKK2 CAMP CANX CAPRIN1 CARD11 CARD16 CARD18 CARD6 CARD9 CASP1 CASP10 CASP12 CASP2 CASP3 CASP4 CASP6 CASP7 CASP8 CAT CAV1 CBL CBLB CBLC CCDC88A CCK CCL1 CCL11 CCL14 CCL15 CCL16 CCL17 CCL18 CCL19 CCL2 CCL20 CCL21 CCL22 CCL23 CCL24 CCL25 CCL26 CCL27 CCL28 CCL3 CCL3L1 CCL3L3 CCL4 CCL4L1 CCL4L2 CCL5 CCL7 CCL8 CCN1 CCN2 CCN3 CCNA2 CCNT1 CCR1 CCR10 CCR2 CCR3 CCR4 CCR5 CCR6 CCR7 CCR8 CCR9 CCRL2 CD14 CD19 CD1A CD1B CD1C CD1D CD1E CD200 CD200R1 CD209 CD22 CD244 CD247 CD27 CD274 CD28 CD300A CD300E CD300LF CD320 CD36 CD37 CD3D CD3E CD3G CD4 CD40 CD40LG CD46 CD47 CD48 CD52 CD53 CD5L CD63 CD70 CD72 CD74 CD79A CD79B CD81 CD86 CD8A CD8B CDC42 CDH1 CDK4 CDK6 CDK9 CDKN1A CDKN2A CDNF CEACAM1 CEACAM8 CEBPA CEBPB CEBPD CELA1 CER1 CETP CFB CFH CFLAR CFP CFTR CGA CGAS CGB1 CGB2 CGB3 CGB5 CGB7 CGB8 CHAT CHGA CHGB CHIT1 CHP1 CHP2 CHUK CIITA CISH CKLF CLCF1 CLDN4 CLEC10A CLEC11A CLEC1B CLEC4C CLEC4D CLEC4E CLEC4M CLEC6A CLEC7A CLEC9A CLTC CMA1 CMKLR1 CMTM1 CMTM2 CMTM3 CMTM4 CMTM5 CMTM6 CMTM7 CMTM8 CNOT4 CNOT8 CNPY3 CNTF CNTFR COCH COLEC10 COLEC12 COPS5 COPS8 CORO2A CORT COX5B CR2 CRABP1 CRABP2 CREB1 CRH CRHR1 CRHR2 CRIM1 CRIPTO CRIPTO3 CRKL CRLF1 CRLF2 CRLF3 CRP CRYAB CSF1 CSF2 CSF2RA CSF2RB CSF3 CSF3R CSH1 CSH2 CSHL1 CSK CSPG5 CSRP1 CST4 CTCF CTF1 CTLA4 CTNNAL1 CTNNB1 CTNND1 CTSB CTSD CTSE CTSG CTSH CTSK CTSL CTSS CX3CL1 CX3CR1 CXCL1 CXCL10 CXCL11 CXCL12 CXCL13 CXCL14 CXCL16 CXCL17 CXCL2 CXCL3 CXCL5 CXCL6 CXCL8 CXCL9 CXCR1 CXCR2 CXCR3 CXCR4 CXCR5 CXCR6 CYBA CYLD CYP24A1 CYSLTR1 CYSLTR2 CYTIP DAB2IP DAGLB DAXX DCD DCK DCN DDIT3 DDX1 DDX17 DDX21 DDX3X DDX41 DDX60L DEFA1 DEFA1B DEFA3 DEFA4 DEFA5 DEFA6 DEFB1 DEFB103A DEFB103B DEFB104A DEFB104B DEFB105A DEFB105B DEFB106A DEFB106B DEFB107A DEFB107B DEFB108B DEFB110 DEFB112 DEFB113 DEFB114 DEFB115 DEFB116 DEFB118 DEFB119 DEFB121 DEFB123 DEFB124 DEFB125 DEFB126 DEFB127 DEFB128 DEFB129 DEFB130A DEFB130B DEFB131A DEFB131B DEFB132 DEFB134 DEFB135 DEFB136 DEFB4A DEFB4B DES DHCR24 DHCR7 DHX15 DHX33 DHX36 DHX58 DHX9 DICER1 DKK1 DLK1 DLL4 DMBT1 DNASE2 DNASE2B DNM1L DOK3 DR1 DRD2 DUOX1 DUOX2 DUSP1 DUSP10 DUSP16 DYNC2I2 E2F1 EBI3 ECD ECPAS ECSIT EDIL3 EDN1 EDN2 EDN3 EDNRA EDNRB EED EFTUD2 EGF EGFR EGLN2 EGR1 EHMT2 EIF2AK2 EIF4E EIF4EBP1 EIF4EBP2 ELANE ELAVL1 ELF1 ELF4 ELMOD2 ELN ELOB ELOC ELP2 ENDOU ENG EPGN EPO EPOR EPPIN EPS8 ERAP1 ERAP2 ERBIN EREG ERN1 ESM1 ESR1 ESR2 ESRRA ESRRB ESRRG ETS1 EZH2 F11 F2R F2RL1 F2RL2 F2RL3 FABP12 FABP2 FABP3 FABP4 FABP5 FABP6 FABP7 FABP9 FADD FAM3B FAM3C FAM3D FANCC FAS FASLG FBXW5 FCER1G FCER2 FCGR1A FCGR2A FCGR2B FCGR3B FCGRT FCN1 FCN2 FCN3 FCRL5 FER FFAR2 FGA FGF1 FGF10 FGF11 FGF12 FGF13 FGF14 FGF16 FGF17 FGF18 FGF19 FGF2 FGF20 FGF21 FGF22 FGF23 FGF3 FGF4 FGF5 FGF6 FGF7 FGF8 FGF9 FGFR1 FGFR2 FGFR3 FGFR4 FGFRL1 FGR FIGNL2 FLI1 FLT1 FLT3 FLT3LG FLT4 FOS FOXA2 FOXO3 FPR1 FPR2 FREM1 FSCN1 FSHB FSHR FSTL1 FURIN FXR1 FYN FZD1 G3BP1 GAB1 GABARAP GAL GALP GALR2 GAS6 GAST GATA3 GATA4 GATA6 GBP1 GBP2 GBP6 GBP7 GCG GCGR GDF1 GDF10 GDF11 GDF15 GDF2 GDF3 GDF5 GDF6 GDF7 GDF9 GDNF GFAP GH1 GH2 GHR GHRH GHRHR GHRL GHSR GIMAP6 GIP GIPR GJA1 GKN1 GLI1 GLP1R GLP2R GLRX GMFB GMFG GNAI1 GNAI2 GNAI3 GNB2 GNLY GNRH1 GNRH2 GNRHR GOPC GP2 GPER1 GPHA2 GPHB5 GPI GPR17 GPR174 GPR31 GPR32 GPR33 GPSM1 GRAP2 GRB2 GREM1 GREM2 GRK2 GRK5 GRN GRP GSK3A GSK3B GSTP1 GUCA2A GZMB GZMM HACE1 HAMP HAVCR2 HBEGF HCST HDAC1 HDAC11 HDAC2 HDGF HDGFL3 HERC5 HFE HGF HIF1A HIF1AN HJV HLA-A HLA-B HLA-C HLA-DMA HLA-DMB HLA-DOA HLA-DOB HLA-DPA1 HLA-DPB1 HLA-DQA1 HLA-DQA2 HLA-DQB1 HLA-DRA HLA-DRB1 HLA-DRB3 HLA-DRB4 HLA-DRB5 HLA-E HLA-F HLA-G HMGB1 HMGB2 HMGB3 HMGN2 HMOX1 HNF4A HNF4G HNRNPL HOXA9 HP HPX HRAS HRG HRH4 HS2ST1 HS3ST2 HSF1 HSP90AA1 HSP90AB1 HSP90B1 HSPA14 HSPA1A HSPA1B HSPA1L HSPA2 HSPA4 HSPA5 HSPA6 HSPA8 HSPBP1 HSPD1 HTN1 HTN3 HTR1A HTR3A HTR3B HTR3C HTR3D HTR3E IAPP ICAM1 ICAM2 ICOS ICOSLG ID2 IDI1 IDO1 IFI16 IFI27 IFI30 IFI6 IFIH1 IFIT1 IFIT2 IFIT3 IFIT5 IFITM1 IFITM2 IFITM3 IFNA1 IFNA10 IFNA13 IFNA14 IFNA16 IFNA17 IFNA2 IFNA21 IFNA4 IFNA5 IFNA6 IFNA7 IFNA8 IFNAR1 IFNAR2 IFNB1 IFNE IFNG IFNGR1 IFNGR2 IFNK IFNL1 IFNL2 IFNL3 IFNLR1 IFNW1 IFRD1 IGF1 IGF1R IGF2 IGF2R IGH IGK IGL IKBKB IKBKE IKBKG IL10 IL10RA IL10RB IL11 IL11RA IL12A IL12B IL12RB1 IL12RB2 IL13 IL13RA1 IL13RA2 IL15 IL15RA IL16 IL17A IL17B IL17C IL17D IL17F IL17RA IL17RB IL17RC IL17RD IL17RE IL18 IL18R1 IL18RAP IL19 IL1A IL1B IL1R1 IL1R2 IL1RAP IL1RAPL1 IL1RN IL2 IL20 IL20RA IL20RB IL21R IL22 IL22RA1 IL22RA2 IL23A IL23R IL24 IL25 IL26 IL27 IL27RA IL2RA IL2RB IL2RG IL3 IL31 IL31RA IL32 IL33 IL33R IL34 IL36A IL36B IL36G IL36R IL36RN IL37 IL38 IL3RA IL4 IL4R IL5 IL5RA IL6 IL6R IL6ST IL7 IL7R IL9 IL9R ILF3 ILK IMPDH2 ING4 INHA INHBA INHBB INHBC INHBE INPP5D INS INS-IGF2 INSIG1 INSL3 INSL5 INSL6 INSR IP6K1 IRAK1 IRAK1BP1 IRAK2 IRAK3 IRAK4 IREB2 IRF1 IRF2 IRF2BP1 IRF3 IRF4 IRF5 IRF6 IRF7 IRF8 IRF9 IRGM ISG15 ISG20 ISG20L2 ITCH ITGA3 ITGAL ITGAV ITGAX ITGB1 ITGB3 ITK ITPR1 ITPR3 JAG1 JAG2 JAK1 JAK2 JAK3 JAM3 JMJD6 JUN JUND KAT2B KBTBD8 KCNH2 KCNJ8 KDM1A KDM4A KDR KEAP1 KHSRP KIR2DL1 KIR2DL2 KIR2DL3 KIR2DL4 KIR2DL5A KIR2DS1 KIR2DS3 KIR2DS4 KIR2DS5 KIR3DL1 KIR3DL2 KIR3DL3 KITLG KL KLF4 KLK1 KLKB1 KLRC1 KLRC2 KLRC3 KLRC4 KLRD1 KLRK1 KNG1 KPNA1 KRAS KRT16 KRTAP5-8 LACRT LAIR1 LALBA LANCL1 LAT LAX1 LBP LCK LCN1 LCN10 LCN12 LCN15 LCN2 LCN6 LCN8 LCN9 LCNL1 LEAP2 LECT2 LEFTY1 LEFTY2 LEP LEPR LGALS1 LGALS2 LGALS3 LGALS4 LGALS8 LGALS9 LGMN LGR4 LGR5 LGR6 LHB LHCGR LIF LIFR LILRA2 LILRA4 LILRB3 LIMS1 LMBR1 LMBR1L LOC102723407 LOC102724971 LPA LPCAT2 LRP1 LRRFIP1 LRRFIP2 LRRK2 LRSAM1 LST1 LTA LTB LTB4R LTB4R2 LTBP1 LTBP2 LTBP3 LTBP4 LTBR LTF LUM LY9 LY96 LYN LYZ MAFB MALT1 MANF MAP1LC3C MAP2K1 MAP2K2 MAP2K3 MAP2K4 MAP2K6 MAP2K7 MAP3K1 MAP3K12 MAP3K14 MAP3K3 MAP3K4 MAP3K5 MAP3K7 MAP3K8 MAPK1 MAPK14 MAPK3 MAPK8 MAPK9 MAPKAPK2 MAPT MARCO MASP1 MASP2 MAVS MBL2 MC1R MC2R MC3R MC4R MCHR1 MCHR2 MDK MEFV MERTK MET MFF MFGE8 MFN1 MFN2 MIA MICA MICB MID1 MID2 MIF MKNK1 MLN MLNR MLST8 MMP12 MMP7 MMP9 MOV10 MPL MPO MR1 MRC1 MRGPRX2 MS4A8 MSMO1 MSR1 MST1R MSTN MTA1 MTNR1A MTNR1B MTOR MUC1 MUC2 MUC4 MUC5AC MUL1 MX1 MX2 MYC MYD88 MYDGF MYH9 MYO18A NAIP NAMPT NCK1 NCK2 NCKAP1L NCOR2 NCR1 NCR2 NCR3 NDP NDRG1 NEDD4 NENF NEO1 NEU1 NFAT5 NFATC1 NFATC2 NFATC3 NFATC4 NFE2L2 NFIA NFIL3 NFKB1 NFKB2 NFKBIA NFKBIB NFKBIE NFKBIZ NFYA NFYB NFYC NGF NGFR NKIRAS1 NKIRAS2 NLRC3 NLRC4 NLRC5 NLRP1 NLRP10 NLRP11 NLRP12 NLRP13 NLRP14 NLRP2 NLRP3 NLRP4 NLRP5 NLRP6 NLRP7 NLRP8 NLRP9 NLRX1 NMB NMBR NOD1 NOD2 NODAL NOS1 NOS2 NOTCH1 NOX1 NOX3 NOX4 NOX5 NOXA1 NPFF NPPA NPPB NPPC NPR1 NPR3 NPY NR0B1 NR0B2 NR1D1 NR1D2 NR1H2 NR1H3 NR1H4 NR1I2 NR1I3 NR2C1 NR2C2 NR2E1 NR2E3 NR2F1 NR2F2 NR2F6 NR3C1 NR3C2 NR4A1 NR4A2 NR4A3 NR5A1 NR5A2 NR6A1 NRAS NRG1 NRG2 NRG3 NRG4 NRIP1 NRP1 NRP2 NRTN NTF3 NTF4 NTN1 NTS NUDT6 NUMB NUMBL NUP153 NUP214 NXN OAS1 OAS2 OAS3 OASL OBP2A OBP2B OGFR OLFM4 OLR1 OPRD1 OPRK1 OPRL1 OPRM1 OPTN ORAI1 ORM1 ORM2 OSGIN1 OSM OSMR OSTN OTUB1 OTUB2 OTUD5 OTUD7B OXT OXTR P2RY10 P2RY13 P2RY14 PACSIN1 PADI4 PAEP PAK1 PAK2 PAK3 PAK4 PAK5 PAK6 PARD3 PCBP1 PCBP2 PCSK1 PCSK2 PDCD1 PDCD1LG2 PDE12 PDF PDGFA PDGFB PDGFC PDGFD PDGFRA PDGFRB PDGFRL PDIA2 PDIA3 PDK1 PDYN PELI1 PELI2 PELI3 PENK PF4 PF4V1 PGC PGF PGLYRP1 PGLYRP2 PGLYRP3 PGLYRP4 PGR PGRMC2 PI15 PI3 PIAS1 PIAS2 PIAS3 PIAS4 PIK3AP1 PIK3C3 PIK3CA PIK3CB PIK3CD PIK3CG PIK3R1 PIK3R2 PIK3R3 PIK3R5 PIN1 PKLR PKN1 PLA2G2A PLA2G4A PLAAT4 PLAU PLAUR PLCG1 PLCG2 PLEC PLG PLK1 PLSCR1 PLTP PLXNA1 PLXNA2 PLXNA3 PLXNA4 PLXNB1 PLXNB2 PLXNB3 PLXNC1 PLXND1 PMAIP1 PMCH PML PMP2 PNOC POLR2F POMC PPARA PPARD PPARG PPARGC1A PPARGC1B PPBP PPIA PPP1CA PPP1CC PPP3CA PPP3CB PPP3CC PPP3R1 PPP3R2 PPP4C PPY PQBP1 PRDM1 PRDX1 PRDX2 PRF1 PRKACA PRKCA PRKCB PRKCD PRKCE PRKCG PRKCQ PRKDC PRKN PRKRA PRKX PRL PRLH PRLHR PRLR PRMT1 PROC PROCR PROK1 PROK2 PROS1 PRTN3 PSEN2 PSMA7 PSMB8 PSMC1 PSMC2 PSMC3 PSMC4 PSMC5 PSMC6 PSMD1 PSMD10 PSMD11 PSMD13 PSMD14 PSMD2 PSMD3 PSMD4 PSMD5 PSMD6 PSMD7 PSMD8 PSME1 PSME2 PSME3 PSPN PSTPIP1 PTCH1 PTEN PTGDR PTGDR2 PTGDS PTGER1 PTGER2 PTGER3 PTGER4 PTGES PTGES2 PTGFR PTGS2 PTH PTH1R PTH2 PTH2R PTHLH PTK2 PTK2B PTMA PTN PTPN11 PTPN2 PTPN6 PTPRC PTX3 PURA PYCARD PYHIN1 PYY QRFP R3HDML RAB11A RAB8A RABEP1 RABEP2 RAC1 RAC2 RAC3 RACK1 RAD21 RAD23A RAET1E RAET1G RAET1L RAF1 RAG1 RANBP9 RARA RARB RARG RARRES2 RASGEF1B RASGRP1 RASGRP3 RB1 RBCK1 RBP1 RBP2 RBP4 RBP5 RBP7 RCAN1 RCOR1 REG1A REG3G REL RELA RELB REST RETN RETNLB RFTN1 RFX5 RFXANK RFXAP RGMB RGS13 RGS2 RHBDF2 RHEB RHOA RHOV RICTOR RIGI RIPK1 RIPK2 RIPK3 RLN1 RLN2 RLN3 RNASE2 RNASE3 RNASE7 RNASEL RNF125 RNF135 RNF31 RNF41 RNF5 ROBO1 ROBO2 ROBO3 RORA RORB RORC RPL19 RPS19 RPS6KA4 RPS6KA5 RSAD2 RUBCN RUNX3 RUSC1 RXFP1 RXFP2 RXFP3 RXRA RXRB RXRG S100A1 S100A10 S100A11 S100A12 S100A13 S100A14 S100A16 S100A2 S100A3 S100A5 S100A6 S100A7 S100A7A S100A8 S100A9 S100B S100G S100P S100Z S1PR1 S1PR2 SAA1 SAA2 SAMHD1 SARM1 SBDS SCAF11 SCAMP5 SCARB1 SCARF1 SCG2 SCGB3A1 SCN5A SCT SCTR SDC1 SDC2 SDC3 SDC4 SECTM1 SELE SELENOK SEM1 SEMA3A SEMA3B SEMA3C SEMA3D SEMA3E SEMA3F SEMA3G SEMA4A SEMA4B SEMA4C SEMA4D SEMA4F SEMA4G SEMA5A SEMA5B SEMA6A SEMA6B SEMA6C SEMA6D SEMA7A SEMG1 SEMG2 SENP2 SEPTIN7 SERPINA3 SERPINA9 SERPINB2 SERPINB9 SERPIND1 SERPINE1 SERPING1 SF3A1 SFTPA1 SFTPA2 SFTPD SH2D1A SH2D1B SH3BP2 SHARPIN SHC1 SHC2 SHC3 SHC4 SIAH1 SIAH2 SIGIRR SIGLEC1 SIGLEC10 SIGLEC11 SIGLEC15 SIGLEC5 SIGLEC6 SIGLEC7 SIGLEC8 SIGLEC9 SIRPA SIRT1 SIT1 SIVA1 SKIC2 SKP2 SLAMF1 SLAMF6 SLAMF7 SLAMF9 SLC10A2 SLC11A1 SLC15A4 SLC22A17 SLC22A3 SLC29A3 SLC40A1 SLIT1 SLIT2 SLPI SLURP1 SLX4 SMAD3 SMAD4 SMAD6 SMAD7 SMARCA2 SMARCA4 SMARCE1 SMPDL3B SNAP23 SNCA SNX27 SOCS1 SOCS2 SOCS3 SOCS5 SOCS6 SOD1 SORT1 SOS1 SOS2 SP1 SPAG11A SPAG11B SPHK1 SPI1 SPINK5 SPON2 SPPL3 SQSTM1 SRC SREBF1 SREBF2 SRXN1 SST SSTR1 SSTR2 SSTR5 STAB2 STAP2 STAT1 STAT2 STAT3 STAT4 STAT5A STAT5B STAT6 STC1 STC2 STIM1 STING1 STMN1 STUB1 SUGT1 SYK SYP SYTL1 TAB1 TAB2 TAB3 TAC1 TACR1 TAFA1 TAFA2 TAFA3 TAFA4 TAFA5 TAGAP TANK TAP1 TAP2 TAPBP TAPBPL TAX1BP1 TBK1 TBKBP1 TBX21 TCF4 TCF7L2 TCHHL1 TCL1A TCN1 TEC TECPR1 TEK TET2 TFR2 TFRC TG TGFA TGFB1 TGFB2 TGFB3 TGFBR1 TGFBR2 TGFBR3 THBS1 THPO THRA THRB TICAM1 TICAM2 TIE1 TIFA TINAG TINAGL1 TIPE2 TIRAP TK2 TKFC TLR1 TLR10 TLR2 TLR3 TLR5 TLR6 TLR7 TLR9 TMED7 TMEM126A TMPRSS6 TMSB10 TMSB15A TMSB15B TMSB4X TMSB4Y TNC TNF TNFAIP3 TNFRSF10A TNFRSF10B TNFRSF10C TNFRSF10D TNFRSF11A TNFRSF11B TNFRSF12A TNFRSF13B TNFRSF13C TNFRSF14 TNFRSF17 TNFRSF18 TNFRSF19 TNFRSF1A TNFRSF1B TNFRSF21 TNFRSF25 TNFRSF4 TNFRSF6B TNFRSF8 TNFRSF9 TNFSF10 TNFSF11 TNFSF12 TNFSF13 TNFSF14 TNFSF15 TNFSF18 TNFSF4 TNFSF8 TNFSF9 TNIP1 TNIP3 TNK1 TNNT2 TOLLIP TOMM70 TOR2A TP53 TP63 TP73 TPH1 TPM2 TPP2 TPSB2 TPST1 TPT1 TRADD TRAF1 TRAF2 TRAF3 TRAF5 TRAF6 TRAFD1 TRAIP TREM1 TREM2 TREML2 TREML4 TRH TRHR TRIB2 TRIB3 TRIM13 TRIM14 TRIM15 TRIM21 TRIM22 TRIM23 TRIM24 TRIM25 TRIM26 TRIM27 TRIM28 TRIM32 TRIM36 TRIM37 TRIM38 TRIM42 TRIM45 TRIM47 TRIM49 TRIM5 TRIM50 TRIM55 TRIM56 TRIM58 TRIM6 TRIM60 TRIM61 TRIM62 TRIM63 TRIM65 TRIM66 TRIM67 TRIM7 TRIM71 TRIM8 TRIM9 TRPC4AP TRPM2 TRPM5 TRPV2 TSC1 TSC22D3 TSHB TSHR TSLP TUBB3 TUFM TXK TXLNA TXNIP TYK2 TYMP TYRO3 UBD UBE2I UBE2N UBE2V2 UBE2W UBQLN1 UBR1 UBXN1 UCHL1 UCN UCN2 UCN3 UCP2 ULBP1 ULBP2 ULBP3 ULK1 UMODL1 UNC5CL UNC93B1 USP17L2 USP2 USP25 USP4 USP7 UTS2 UTS2B UVRAG VASP VAV1 VAV2 VAV3 VCAM1 VDR VEGFA VEGFB VEGFC VEGFD VENTX VGF VIM VIP VIPR1 VIPR2 VLDLR VPS45 VTN WAS WDFY1 WDR62 WFDC12 WFDC2 WFIKKN1 WNT2B WNT3A WNT5A WNT9B WT1 XBP1 XCL1 XCL2 XCR1 XDH XIAP XRCC5 XRCC6 YBX1 YJEFN3 YWHAE YY1 ZAP70 ZBP1 ZBTB16 ZBTB20 ZC3H12A ZC3HAV1 ZC3HAV1L ZFP36 ZFPM1 ZFPM2 ZMYND11 ZNF423 ZYX

Column: Table7.XLSX-IR-DEGs-DEGs
Caption: Click here for additional data file
Genes (311): ABCD2 ACTL8 ADAMDEC1 AGTR2 AGXT AHSG AIF1 ALDH3A1 ALOX5AP ALPP AMN AOAH APOC1 APOC2 AQP9 ATP6V0D2 ATP6V1B1 B4GALNT4 BCL2A1 BSND BTK BTLA BTN1A1 C1QA C1QB C1QC C3AR1 C8G CABP7 CABYR CALML6 CARD14 CASP5 CCL13 CCL18 CCL23 CCL24 CCL3 CCL8 CCR1 CCR2 CCR5 CCR6 CD14 CD163 CD180 CD200R1 CD209 CD244 CD274 CD28 CD300A CD300C CD300LF CD33 CD4 CD48 CD52 CD53 CD80 CD84 CD86 CDH8 CEBPE CLC CLCNKA CLEC10A CLEC12A CLEC4A CLEC4C CLEC6A CMKLR1 COL11A2 COL9A3 CPVL CR1 CRABP1 CRB2 CRHR2 CRTAM CRYBB1 CSF1R CSF2RB CX3CR1 CXCL10 CXCL11 CXCL9 CYBB CYP24A1 CYP2W1 CYP4F11 CYP4F3 CYSLTR2 DCST2 DHRS2 DNAJC5B DNASE2B DOC2A DOCK2 DOK2 DPYS DQX1 EOMES EVI2A EVI2B F13A1 FCER1G FCER2 FCGR1A FCGR2B FCGR3A FCN1 FCRL4 FGF17 FOLR2 FOXL2 FPR1 FTCD FXYD4 GAL3ST4 GALR3 GBP5 GFI1B GFRA2 GIMAP4 GIMAP6 GNRH2 GPNMB GPR141 GPR174 GPR31 GPR34 GPR65 GPR84 GPX2 GRPR GZMK HAMP HAVCR2 HBD HCK HCRTR2 HK3 HLA-DMB HLA-DOA HLA-DQA1 HLA-DRA HPX HRG HS3ST2 HSD11B1 HSF4 HTRA4 ICOS IFITM5 IGSF6 IL10 IL13RA2 IL1B IL21 IL21R IL2RA IL4I1 INHA INSL4 IRF4 IRF8 ITGAD ITGAM ITGB2 ITLN1 KBTBD8 KCNA2 KCNJ10 KCNQ2 KRT17 KRTAP5-1 KRTAP5-10 KRTAP5-8 LAIR1 LAPTM5 LAX1 LCN12 LCP1 LCP2 LILRA1 LILRA4 LILRA5 LILRA6 LILRB1 LILRB2 LILRB4 LILRB5 LIPA LRRC25 LST1 LY6G6C LY86 LYZ MAPK15 MARCO MMP12 MNDA MOGAT3 MPEG1 MRC1 MS4A4A MS4A6A MS4A6E MS4A7 MSLN MSMB MSR1 MUC2 MUC6 NAIP NCF1 NFAM1 OGN OR4C6 P2RX7 P2RY10 P2RY12 P2RY13 PAGE5 PCSK9 PDCD1LG2 PDPN PIK3AP1 PIK3CG PILRA PKD1L2 PKHD1L1 PLA2G10 PLA2G2D PLA2G7 PLEK PNMT PRG4 PRH2 PROZ PTAFR PTCRA PTPRC PTPRO RASGEF1C RGS13 RGS18 RHOV RNASE6 RSPO1 RTN1 S100P SAMSN1 SERPINA9 SH2D1A SIGLEC10 SIGLEC11 SIGLEC7 SIGLEC8 SIGLEC9 SIRPB1 SIRPD SIT1 SLAMF7 SLAMF8 SLC17A8 SLC1A3 SLC2A5 SLC31A2 SLC37A2 SLC5A12 SLC7A7 SLCO2B1 SOST SPINK4 SPN SPP1 STX11 TAC3 TAGAP TASL TAT TCL1A TDRD6 TESC TFEC TIFAB TIMD4 TINAG TLR4 TLR7 TLR8 TLX1 TM6SF1 TNFRSF8 TNFSF13B TNFSF18 TNFSF8 TNNT2 TRAT1 TREM2 TRIM55 TRPM8 TTLL6 TUBB8 TYROBP UPB1 UPK2 VSIG4 WT1

Column: Table7.XLSX-IR-DEGs-IR-DEGs
Caption: Click here for additional data file
Genes (116): ABCD2 AGTR2 AHSG BCL2A1 BTK BTLA C1QA C1QC C8G CCL18 CCL23 CCL24 CCL3 CCL8 CCR1 CCR2 CCR5 CCR6 CD14 CD200R1 CD209 CD244 CD274 CD28 CD300A CD300LF CD4 CD48 CD52 CD53 CD86 CLEC10A CLEC4C CMKLR1 CRABP1 CRHR2 CSF2RB CX3CR1 CXCL10 CXCL11 CXCL9 CYP24A1 CYSLTR2 DNASE2B FCER1G FCER2 FCGR1A FCGR2B FCN1 FGF17 FPR1 GIMAP6 GNRH2 GPR174 GPR31 HAMP HAVCR2 HLA-DMB HLA-DOA HLA-DQA1 HLA-DRA HPX HRG HS3ST2 ICOS IL10 IL13RA2 IL1B IL21R IL2RA INHA IRF4 IRF8 KBTBD8 KRTAP5-8 LAIR1 LAX1 LCN12 LILRA4 LST1 LYZ MARCO MMP12 MRC1 MSR1 MUC2 NAIP P2RY10 P2RY13 PDCD1LG2 PIK3AP1 PIK3CG PTPRC RGS13 RHOV S100P SERPINA9 SH2D1A SIGLEC10 SIGLEC11 SIGLEC7 SIGLEC8 SIGLEC9 SIT1 SLAMF7 TAGAP TCL1A TINAG TLR7 TNFRSF8 TNFSF18 TNFSF8 TNNT2 TREM2 TRIM55 WT1

Column: Table7.XLSX-44_genes_with_significant_progn-id
Caption: Click here for additional data file
Genes (44): ABCD2 AHSG BTK BTLA CCR2 CCR6 CD200R1 CD48 CD52 CLEC10A CX3CR1 CYP24A1 DNASE2B FCER2 GIMAP6 GPR174 GPR31 HLA-DMB HLA-DQA1 HPX HS3ST2 IRF4 IRF8 KBTBD8 KRTAP5-8 LAX1 LILRA4 MUC2 P2RY10 P2RY13 PTPRC RGS13 RHOV SERPINA9 SH2D1A SIGLEC8 SIT1 TAGAP TCL1A TINAG TLR7 TNFSF8 TNNT2 WT1

Column: Table1.XLSX-Sheet1-ADAM28
Caption: Click here for additional data file
Genes (22): ABAT ABCD1 ACADM ACP5 ADAMTS3 ADRM1 AIF1 AIM2 AKT3 ASB2 ASGR2 B3GAT1 BTN2A2 CBX6 CCL3L1 CCR2 CD22 CD70 CREB5 CYP27A1 GIPR IL17A

Column: Table1.XLSX-Sheet1-CD180
Caption: Click here for additional data file
Genes (21): AHCYL1 AHSA1 AQP9 AXL BIRC3 C1QC CCL1 CD101 CD14 CD72 CDA CDK5R1 CFP CPA3 CSRP2 CYBB DAB2 DDX55 IL17RA SMCO4 TBX21

Column: Table1.XLSX-Sheet1-CD79B
Caption: Click here for additional data file
Genes (22): ADAM8 ALDH1A2 ASGR1 BRIP1 BST2 BTN3A2 C1GALT1C1 C2CD4A C5orf15 CAPG CCL14 CD109 CD2 CHST15 CLEC5A CMA1 DAPK1 DDX17 DYRK2 IRAG2 NIBAN3 PDCD1

Column: Table1.XLSX-Sheet1-BLK
Caption: Click here for additional data file
Genes (22): AHCYL2 ALDH3A2 BCL6 C1orf54 C2CD4B CCL20 CCL23 CCL3L3 CCT6B CD1D CD86 CDH2 CDHR1 CNPY3 CTSG DLC1 FCRL1 FOSB FOXP3 HIGD1A RPL37A S100A12

Column: Table1.XLSX-Sheet1-CD19
Caption: Click here for additional data file
Genes (22): ALCAM ALDH9A1 APOBEC3A ARHGAP15 CA2 CARD8 CCL26 CCL4 CD200 CD207 CD37 CNPY4 CRTAM CXCR4 DCAF12 DNAJC12 FCRL3 IDH3A ITGA4 NOTCH3 RRP12 UPK3A

Column: Table1.XLSX-Sheet1-MS4A1
Caption: Click here for additional data file
Genes (22): ACTG1 AKR7A3 ALOX15 B3GALNT1 CASP5 CCL18 CCL5 CD300LB CD302 CD3D CD83 CPM CREB1 CSF2RA DRC2 DUSP6 DYNLL1 FCGR2A FCRL5 GPR183 IL3RA L1CAM

Column: Table1.XLSX-Sheet1-TNFRSF17
Caption: Click here for additional data file
Genes (22): AMT ANXA5 ATP5F1B BBS12 CCNB1 CD209 CD3E CD84 CEACAM3 CNR1 CRTC2 CTSZ FCGR2B FCN1 FCRLA GNAI1 GPR137B GPRC5C LIPA MAGED1 MMP25 NR4A3

Column: Table1.XLSX-Sheet1-IGHM
Caption: Click here for additional data file
Genes (21): ARL1 ATP5MG ATP6V1B2 BST1 CCR7 CD33 CD3G CNR2 CRTC3 CXCL1 FCGR3A FGF2 FTL GRIN1 HAL HDAC9 IL17C LAMP3 LRP1 NUCB2 ST3GAL6

Column: Table1.XLSX-Sheet1-GNG7
Caption: Click here for additional data file
Genes (22): ATIC ATP6V1A CD151 CD36 CD69 CFL1 CSF2 CYTH1 DEPDC5 DUSP2 EIF1 FERMT3 GPR18 HDGFL2 HLA-DQA1 HLA-E HSPA6 IL17F INKA2 LRRC42 NRP2 OFD1

Column: Table1.XLSX-Sheet1-MICAL3
Caption: Click here for additional data file
Genes (22): ATP5F1A BCL2L1 CD47 CD8A CDK5 CEBPA DAXX DAZAP2 EIF4A1 ESCO2 FFAR2 GPSM3 HVCN1 IL17RC ITGA9 KLRC1 KRT86 MARCO OGT OSBPL1A PDE6C PORCN

Column: Table1.XLSX-Sheet1-SPIB
Caption: Click here for additional data file
Genes (22): ADA2 C1QB CAPZA1 CD48 CETN3 CTBS DGKH ETS1 FPR1 FUT4 IL10RB IL17RE IL18BP MAK MLST8 MMP12 PDE4B PDIA4 PKD2L2 PSMC4 RNASE3 RUBCN

Column: Table1.XLSX-Sheet1-HLA-DOB
Caption: Click here for additional data file
Genes (21): CD52 CLEC10A CSE1L CXCR1 DLL4 ELMOD3 EXO1 FPR2 GPR65 ICAM2 IL23A IL4R KLRF1 LILRA5 MNDA NCF1 PHLDA1 S100A4 SERTAD2 SNURF UPP1

Column: Table1.XLSX-Sheet1-IGKC
Caption: Click here for additional data file
Genes (21): CD53 CLEC4A DPYD ENTPD5 EXOC6 FRAT2 GEMIN6 HIVEP2 IL21R IL32 IL5RA ILDR1 ITGAL LGALS1 MRC1 PLA2G4A RDX SIGLEC8 SIRPA SPCS3 STEAP4

Column: Table1.XLSX-Sheet1-PNOC
Caption: Click here for additional data file
Genes (22): CCNA1 CD59 CSF1R ERBB3 GNLY GPR27 IARS1 ITGAM KIR2DS1 LAMP2 LONRF3 MAPK7 MARCKSL1 METTL21A MGAM MS4A6A P2RY10 P2RY14 RAB27B RRAGD SLC6A4 TMED2

Column: Table1.XLSX-Sheet1-FCRL2
Caption: Click here for additional data file
Genes (22): BTNL8 C5AR2 CD6 CEACAM8 CTSS DACH1 ENG F11R GPT2 ITK KIR2DS2 KLHL7 LILRB5 MBP PARVG PELO PTGS2 RBMS3 SH2D6 SP100 TACSTD2 TOGARAM2

Column: Table1.XLSX-Sheet1-BACH2
Caption: Click here for additional data file
Genes (21): CD68 CLIC2 CXCR2 DAPK2 EGR3 FCAR GZMA INPP5F KIF11 KIR2DS5 KLRG1 KRT80 MMP15 NOS2 PLEK PSAP RNASE2 RNF125 SYNM TNIP2 TXNIP

Column: Table1.XLSX-Sheet1-CR2
Caption: Click here for additional data file
Genes (21): ABCA1 ADGRE3 CD7 COX7A2L CYRIA DPP4 GZMH HSPA4 IGF1 KNTC1 LAMC1 MS4A2 PILRA PNPLA6 PRSS23 PTGER2 RAB38 SRA1 STAP1 TMPRSS3 TNFRSF10C

Column: Table1.XLSX-Sheet1-TCL1A
Caption: Click here for additional data file
Genes (18): ABCB1 BASP1 CD96 CREB3L4 FASLG GATA3 GZMK HSPB6 ITGA2B LCORL LRRC32 NUF2 PLAU PTGES2 PTGIR TAGAP TMBIM6 TNFRSF6B

Column: Table1.XLSX-Sheet1-AKNA
Caption: Click here for additional data file
Genes (18): ADAMTS12 BIRC5 CFHR3 CSF1 CSF3R FCGR1A GABARAP IGSF6 IL2RB ISM2 LMNB1 MC5R PQBP1 PRC1 S100A8 ST8SIA4 TREM1 ZCCHC2

Column: Table1.XLSX-Sheet1-ARHGAP25
Caption: Click here for additional data file
Genes (16): ANK1 CDC25C CHRM3 CSNK2A2 FN1 GPX1 HK3 ITIH2 LCK MICA PSAT1 S100A9 SLC18A2 STAB1 TEX264 TREML1

Column: Table1.XLSX-Sheet1-CCL21
Caption: Click here for additional data file
Genes (15): AMPD2 ANKRD22 CDC7 CLEC7A CSTA FSTL1 IKZF1 KDM4C KRT23 MPL MPZL1 NCAM1 RGS1 RHOA VNN1

Column: Table1.XLSX-Sheet1-CD27
Caption: Click here for additional data file
Genes (14): B3GALT2 CENPF CLTB COL23A1 CSTB FABP1 FES FUCA1 KIR2DS4 NCR2 NKG7 PROK2 RTKN2 SLC25A37

Column: Table1.XLSX-Sheet1-CD38
Caption: Click here for additional data file
Genes (14): C1orf162 CAMTA1 COL4A4 CTPS1 CXCR6 FABP5 GBP3 KIRREL3 NPL NRP1 PIK3IP1 RALB SAMSN1 TNFSF14

Column: Table1.XLSX-Sheet1-CLEC17A
Caption: Click here for additional data file
Genes (13): CCR9 COL5A3 CTSD DHFR FADD FZD2 GLS2 PDCD1LG2 PTRH2 RETNLB SDCBP SELL TREML4

Column: Table1.XLSX-Sheet1-CLEC9A
Caption: Click here for additional data file
Genes (13): CD40 DAB1 EVI5 FST GASK1B GRB2 MFAP3L NFATC2IP PDCD6 RNF141 TIMM13 TRAT1 VNN2

Column: Table1.XLSX-Sheet1-CLECL1
Caption: Click here for additional data file
Genes (12): DLEU7 GATA2 GSTA4 HNMT LST1 MICB MINPP1 PRDX1 PTGDR2 SEC14L1 XPO6 ZAP70

Column: Table1.XLSX-Sheet1-Unnamed_27
Caption: Click here for additional data file
Genes (11): BCL2 CLEC4C DOC2B GMPR HELLS IFT80 KIR2DL1 MSRB1 RAE1 RPS24 SLC15A3

Column: Table1.XLSX-Sheet1-Unnamed_28
Caption: Click here for additional data file
Genes (10): CD4 CDC5L EMP1 EMP3 HDC IL26 KIR2DL3 RAET1E RPS7 TNFAIP2

Column: Table1.XLSX-Sheet1-Unnamed_29
Caption: Click here for additional data file
Genes (10): CD300LF F12 FGF18 HEY1 KIR3DL1 LAIR2 NME8 RPS9 SIGLEC7 UBD

Column: Table1.XLSX-Sheet1-Unnamed_30
Caption: Click here for additional data file
Genes (9): ABTB1 ACTR3 DBNL FRMD4A FURIN FUT5 HOXA1 KIR3DL2 SIGLEC9

Column: Table1.XLSX-Sheet1-Unnamed_31
Caption: Click here for additional data file
Genes (9): CCL13 CRYBB1 FZR1 GAB3 HS2ST1 KLHL21 NCR1 RAB1A TYRO3

Column: Table1.XLSX-Sheet1-Unnamed_32
Caption: Click here for additional data file
Genes (7): CHST12 FOSL1 GATM HRH1 HS3ST1 PHRF1 SLA

Column: Table1.XLSX-Sheet1-Unnamed_33
Caption: Click here for additional data file
Genes (7): BCL11B CLIC3 GFPT2 HLA-DQA2 IGFBP5 TSLP WNT5B

Column: Table1.XLSX-Sheet1-Unnamed_34
Caption: Click here for additional data file
Genes (6): CDH3 GPR25 IVNS1ABP KANK2 SIGLEC5 SLC7A7

Column: Table1.XLSX-Sheet1-Unnamed_35
Caption: Click here for additional data file
Genes (6): GREM2 KIR2DL2 LDB3 MYL6B SLAMF9 SPP1

Column: Table5.XLSX-TCGA-black
Caption: Click here for additional data file
Genes (232): ADAMDEC1 AIM2 AKNA AMPD1 APOBEC3C APOBEC3D APOBEC3F APOBEC3G APOL2 APOL3 ARHGAP15 ARHGAP9 ARRDC5 ASB2 B2M BANK1 BATF2 BCL11B BFSP2 BLK BLNK BTLA BTN2A2 BTN3A1 BTN3A2 BTN3A3 C16orf54 CAMK4 CCL19 CCL21 CCL4 CCL5 CCR4 CCR5 CCR7 CD19 CD2 CD22 CD244 CD247 CD28 CD38 CD3D CD3E CD3G CD40LG CD48 CD6 CD69 CD7 CD79A CD79B CD8A CD96 CORO1A CPNE5 CR2 CRTAM CST7 CTLA4 CTSW CXCL10 CXCL11 CXCL13 CXCL9 CXCR3 CXCR6 DEF6 DERL3 DUSP2 EBI3 EOMES EPSTI1 ETV7 FASLG FCER2 FCRL1 FCRL2 FCRL3 FCRL4 FCRL5 FCRL6 FLT3 FOXP3 FUT7 GBP1 GBP2 GBP4 GBP5 GFI1 GNLY GP1BA GPR171 GPR174 GPR25 GRAP2 GZMA GZMB GZMH GZMK GZMM HAPLN3 HLA-B HLA-C HLA-E HLA-F ICAM3 ICOS IFI35 IFNG IGLL1 IKZF3 IL12RB1 IL15RA IL16 IL18BP IL18RAP IL21R IL24 IL26 IL2RB IL2RG IRF1 IRF4 ITGAD ITGAE ITGB7 ITK ITM2A JAK3 JAKMIP1 KCNJ10 KCNN3 KLHDC7B KLRB1 KLRC3 KLRC4 KLRD1 KLRG1 KLRK1 LAG3 LAX1 LCK LGALS2 LTA LTB LY9 MAP4K1 MCOLN2 MEI1 MMP25 MS4A1 NCR3 NELL2 NKG7 NMI OASL OPTN P2RX1 P2RX5 P2RY10 P2RY8 PARP15 PAX5 PDCD1 PIK3CD PIM2 PLA2G2D PLCG2 PNOC POU2AF1 POU2F2 PRF1 PRKCQ PSMB8 PSMB9 PSME2 PSTPIP1 PTGDR PTPN7 PYHIN1 RAC2 RBP5 RHOH RTP4 RUNX3 SAMD3 SCML4 SELL SEMA4D SH2D1A SH2D2A SIRPG SIT1 SLA2 SLAMF1 SLAMF6 SLAMF7 SP140 SPIB STAT1 SUSD3 TAP1 TAP2 TAPBP TBC1D10C TBX21 TCF7 TCL1A TIFAB TLR10 TMC8 TMIGD2 TNFRSF13B TNFRSF13C TNFRSF17 TNFRSF9 TRAF1 TRAF3IP3 TRAT1 TRIM21 TRIM69 UBASH3A UBD UBE2L6 VPREB3 ZAP70 ZBP1 ZBTB32 ZNF101 ZNF683 ZNF80
